Paper: PMC12264037
Source: Rummagene, which extracts columns of genes from supplementary tables. Genes are given as human symbols even where the study used another organism, and not in the table's order.

Column: 41467_2025_Article_61874.nxml-Table_1-Proteina; 41467_2025_61874_MOESM3_ESM.xlsx-Supplementary_Data_3-Supplementary_Data_3_The_CVs_of_43_unique_proteins_that_have_significant_non-linear_associations_with_VTE
Genes (39): LDLR, F3, THBD, PEAR1, FAM3D, TFPI, DKK1, ULBP2, ANGPT1, ICAM1, LIFR, OXT, TIE1, IL18BP, FLT4, PECAM1, LGALS8, ABO, MAN1A2, PROC, ICAM2, SELE, KDR, F11, LGALS9, CBLIF, CD209, GFRAL, EPHB4, TEK, LGALS4, VSIG2, MERTK, PDGFA, ALPI, CTRC, VWF, CCL25, CDH5

Column: 41467_2025_61874_MOESM3_ESM.xlsx-Supplementary_Data_1-Unnamed_3
Genes (237): CTSC, GFRA1, HAVCR1, LTBR, PRSS27, CXCL16, MPO, CRTAM, CBLIF, CTSZ, CHI3L1, MERTK, MATN3, HMOX1, TNFSF10, CX3CL1, SOD2, THY1, MMP12, SIGLEC1, SELP, CCL25, NMNAT1, LAIR2, CXCL10, NRCAM, PDGFA, ASAH2, HBEGF, MSR1, FAS, SLAMF7, PVR, SLAMF1, SCGB3A2, MMP1, CD300LF, ADAM23, MDGA1, RETN, PON3, CCL24, FABP2, CCL2, TNFSF13B, EPCAM, FLRT2, IL18BP, GRN, IL16, LPL, ICAM2, FCRL2, ACVRL1, AXL, SELPLG, VSIG2, FLT3LG, PLAU, CNTN1, CD6, CNTN5, ADAM22, TNFRSF10B, CHIT1, IL6, F3, TFPI, CD163, SIRPA, CTSS, LDLR, RGMA, SCARF2, IL1R2, GPC5, NCAN, CEACAM8, LGALS4, CCL4, PRTG, CCL17, IL10, SCARB2, VWF, CCL15, WFIKKN1, TNFRSF10C, TFRC, IL2RA, IL15RA, KLK6, MARCO, MMP7, CCL16, DKK1, IL5RA, CLEC10A, TNFRSF13B, TNFSF12, KITLG, TNFSF14, CD200, PCSK9, TFF3, CD38, CSTB, CD300C, LTA, CD4, TGM2, DLK1, DRAXIN, ITGB2, TMPRSS5, CCL3, CDH6, CXCL9, GDF15, IL17D, LGALS8, XCL1, PAPPA, PDCD1LG2, CSF1, IDUA, ANPEP, CD40, TIMP4, GZMA, PI3, SPON1, MMP3, FRZB, CCL8, DDR1, TGFB1, CA5A, CPB1, IL10RB, CD244, IL33R, CCL11, ANGPT1, SPON2, VWC2, EPHB4, NPPB, TNFSF11, GLO1, LAYN, SCARA5, FGF19, CTRC, CTSL, CCL13, TNR, DKK4, BLMH, SORT1, PGLYRP1, FABP6, CD200R1, PTX3, IL6R, PRELP, DNER, LGALS9, BOC, CD5, CCL23, GDF2, PDGFRA, THBD, OSCAR, IL12B, FGF5, VEGFA, IGFBP7, MMP10, SELE, CPA1, LIFR, CDH5, IL17RA, NTRK3, IL36R, CCL19, THBS2, TNFRSF11A, ULBP2, RGMB, SMOC2, AGER, CXCL1, SERPINA12, LRPAP1, IL4R, GDNF, HSPG2, GFRA3, CTSD, TNFRSF11B, EGFR, TNFRSF10A, ADA, BMP6, PRTN3, IL1R1, NAAA, CST5, TREML2, IL18R1, SIGLEC9, CCL7, TNFRSF9, EPHB6, SFTPD, FGF21, CXCL11, SMPD1, CXCL6, ADM, PECAM1, S100A12, MEPE, KYNU, RSPO1, PDGFB, HSPB1, LGALS3, CXCL5, CDCP1, MME, CPA2, ACP5, TEK

Column: 41467_2025_61874_MOESM3_ESM.xlsx-Supplementary_Data_2-Unnamed_3
Genes (407): KLKB1, CRISP2, GDF15, SCARF1, CST5, GRN, CFHR5, CXCL11, RTN4R, SHBG, RARRES1, TFRC, LILRB5, WFDC1, FAM20A, LILRB1, ADIPOQ, CD59, APOM, DKK1, DSCAM, PI3, ITIH3, NRP2, GZMA, CXCL10, REG1A, CLEC1B, SELL, ESAM, LGALS9, CNTNAP2, IL36R, CAT, COL15A1, FAM3B, ENG, GGH, LY9, NCAM2, HPGDS, GP6, BCAM, ALDH3A1, TNFRSF11B, MFAP4, LRRN1, F10, ENDOU, EFEMP1, ANG, CCL26, GPC1, FKBP1B, ADGRE2, SCG3, ADAM22, LEPR, ADA2, VEGFA, VWF, NELL1, FAM3D, CD48, CYTL1, DKK3, DLK1, LIFR, S100A12, HSPB1, PROC, ADAM23, LILRA5, PCSK7, CNTN4, SERPINA1, SERPINE2, EDAR, APOD, FETUB, NCAM1, CCL16, PDCD5, THBS4, SIRPA, PLG, STX7, NRP1, FCGR2A, CCL23, CCL5, VSIR, OXT, NAAA, PDGFB, BPIFB1, CBLN4, CCL18, COCH, KITLG, PEAR1, CCL28, APOH, GZMB, HS6ST1, CTSV, PDGFA, MAN1A2, C1S, CTSZ, SMOC1, BOC, ESM1, FCN1, BTD, CLMP, ASPN, IL7R, TMEM132A, SPON2, FUT8, ROR1, WFIKKN2, FCER2, LILRA6, CTSS, CRHBP, ART3, SLAMF7, SIGLEC9, C2, SERPINA4, PZP, FAM171B, FAS, EPHA1, ERBB3, OBP2B, CXCL6, PLXNB2, DPP7, CD274, RET, IL6ST, IGF2R, CCL11, CTSD, SPINK2, CRIPTO, TFF3, TIMP4, TFF1, F11, FCN2, CCL25, B4GALT1, PTGR1, CA6, CPXM1, AMY2B, RELT, ENPP7, ABO, LILRB2, IL16, APOL1, ALPI, ICAM4, MBL2, ISLR2, IL5RA, EPHB6, ARSB, IGFBP7, MANSC4, PCSK9, FCRL3, MMP10, FCRL1, ENTPD5, CCL21, CD209, CSF1R, FCRL6, KLK12, CST3, HYAL1, SERPING1, IDUA, GP1BA, NAGK, CCL17, CD177, CA13, CHAD, SELP, CTSH, CCL2, ICAM2, IDO1, TGFBI, GFRA1, RETN, CST1, SAT2, CD300C, IL18R1, ACP6, CLEC11A, NT5C, NPPB, TIMP3, IL1RAP, CLPS, PDIA5, CHRDL2, PSAPL1, SERPINA3, SIAE, KLK13, IL6R, RNASE1, MMP12, IL15RA, CXCL16, CDH5, MPO, DSG2, CCL15, KLK14, TCN2, REG4, TNFRSF6B, CXCL5, RGMB, MLN, NOTCH1, ECI2, PCOLCE, NPTX1, FABP1, SPINT1, XCL1, CCL8, FGL1, QDPR, AGER, ICAM1, PLA2G2A, TNFRSF17, CD109, LRPAP1, SFRP1, CAPG, FRZB, VWC2, SCARF2, FLT4, DPT, TNFSF12, GHR, PDGFRB, NCR1, RGMA, LGALS3, LPO, POSTN, CFB, CNTN1, HRG, SELE, GPC5, TCN1, APOF, PRCP, C1R, SPON1, CD55, MMP7, IL17RB, PRTN3, TFPI, SPARCL1, PDCD1LG2, CHIT1, KLK8, IL1RN, C7, SERPINA12, LYVE1, TIE1, PNLIPRP1, MMP1, ACP5, HBEGF, GFRA2, PTN, LBP, SERPIND1, CFI, CHI3L1, CD163, KLRK1, BST1, CPB1, IL17RA, B2M, CST6, CA3, SIRPB1, RIDA, ANGPTL1, TEK, CTRB1, EPO, NID2, PCBD1, PPY, RSPO3, LGALS3BP, IL1R2, CHL1, ICAM5, MFGE8, CPA4, CD300E, GSTA1, SERPINF1, CREG1, CDNF, CXCL1, PRSS2, CNTN2, HJV, CCL14, ASAH2, HBZ, PLA2G7, SPINK6, VIT, KLK7, CNDP1, SMPDL3A, APCS, FLRT2, CCN4, THBS2, PAM, CST7, SIGLEC7, CCL22, ECM1, MMP8, MIA, KDR, CTSB, CD33, CSF2RB, CNTN5, GNLY, HAVCR1, PGLYRP2, NFASC, MET, FGF19, IGF1R, C1RL, GFRAL, MSMB, CCL19, FLT1, PGLYRP1, MAN2B2, ST3GAL1, CTSF, S100A11, SCARA5, AGT, FN1, CD14, NID1, PLAU, MST1, CD300A, CD5L, CRTAC1, DSC2, PENK, SOD3, GDF2, PRSS22, BPIFA2, IL33R, IFNAR1, TXNDC15, IGDCC4, RBP7, F7, RNASE4, AHSG, VCAM1, GPNMB, TNXB, SERPINF2, NAGPA, ENPP5, ANGPT1

Column: 41467_2025_61874_MOESM6_ESM.xlsx-Figure_2A-Protein
Genes (536): CA5A, VWC2, DSCAM, IL6R, IFNAR1, CLMP, IL17D, CST5, ICAM1, LIFR, FCGR2A, DKK1, PECAM1, FGF21, CLEC10A, THBS2, ENPP7, DKK4, CCL2, LILRB2, PGLYRP1, RNASE4, PLA2G2A, SFRP1, CD300LF, ENDOU, ESM1, C7, CNTNAP2, IL6ST, HPGDS, BPIFB1, CPA2, PRSS2, EPHB6, F10, SERPINA4, CXCL5, MMP8, SELPLG, TNFRSF9, RGMB, F7, IL1RN, LDLR, PRSS27, GPNMB, COL15A1, TNFRSF11B, EPCAM, STX7, CD59, CXCL9, GP1BA, PDIA5, NID2, GFRA2, GRN, CD209, WFIKKN1, B2M, CD6, BTD, LEPR, FCN1, RET, C2, LRPAP1, IL7R, FCRL2, PTGR1, DLK1, CTSF, FGL1, CD200R1, CDH6, SERPINA3, CCL11, TNFRSF10B, TNR, FCER2, MBL2, CHIT1, PDGFB, SIRPB1, SELE, PRTN3, TNFRSF17, FLRT2, SIRPA, LGALS3BP, EPO, CYTL1, CTRB1, PCSK9, RELT, CCL15, CD300E, FABP6, CHI3L1, RGMA, APOH, VSIG2, NCR1, THY1, MMP1, GDF2, BLMH, PSAPL1, CTSH, LGALS9, CXCL11, GFRA3, CD5L, HJV, CDCP1, CHRDL2, CTSS, PDGFRA, CTSL, CD200, ENG, SERPINA1, FAM3B, CCL18, CFB, ICAM2, SCARA5, IL2RA, LAIR2, SLAMF1, CHL1, SCARB2, PPY, RETN, PLG, ENPP5, DSC2, GSTA1, SHBG, KLK7, MIA, ISLR2, SPON2, CTRC, VCAM1, ANG, PRSS22, TXNDC15, PTX3, SERPINE2, CCL13, CST1, ALPI, SPINK2, RNASE1, CAT, SLAMF7, LTA, CFHR5, HBEGF, GZMB, PENK, IL17RB, CST3, CD33, SOD2, PTN, CBLIF, TREML2, TEK, ACP5, IL10, APOL1, FCN2, IL16, F3, OBP2B, CTSB, TNFRSF6B, CCL16, MFAP4, CRHBP, CD48, IL36R, CX3CL1, CPA1, FCRL6, CLEC1B, CCN4, CXCL1, PLA2G7, KLKB1, CDNF, HRG, SAT2, IL10RB, IL4R, BMP6, SMOC1, SERPINA12, CD109, CNDP1, CCL28, RIDA, FLT4, NRCAM, TNFRSF13B, APCS, CCL3, PEAR1, ENTPD5, HS6ST1, PGLYRP2, C1S, PRTG, CAPG, IL15RA, MMP7, TIMP3, FKBP1B, ECI2, ABO, PZP, CTSD, FLT1, ITGB2, PDGFRB, QDPR, ALDH3A1, CCL26, TMPRSS5, NRP1, MDGA1, LPO, LTBR, DSG2, ACP6, GLO1, NAGK, CCL7, SERPINF1, NCAM1, AXL, CPXM1, TNFRSF11A, PNLIPRP1, TNFSF14, CPB1, TGFBI, MMP3, TNFSF11, IGFBP7, IL1R2, CLEC11A, GPC5, GDNF, CSF1, CNTN4, KLK6, CCL19, THBD, KLK13, MET, FCRL1, IL1R1, CRTAM, SMOC2, TFPI, TMEM132A, ANGPTL1, ADIPOQ, CCL24, DDR1, WFDC1, IDO1, EPHA1, MEPE, IDUA, IL33R, CXCL16, CD5, PCOLCE, FETUB, SIAE, PRELP, TIE1, TNXB, CPA4, C1R, LILRA6, ASAH2, CST7, MANSC4, IL18BP, PLXNB2, C1RL, MPO, DKK3, CTSC, CXCL10, KLK14, BCAM, ADM, F11, CHAD, ADAM22, REG1A, LILRB1, DNER, VEGFA, OSCAR, NRP2, IL17RA, CD4, LPL, AHSG, LRRN1, GPC1, LGALS3, CNTN2, EFEMP1, FGF19, CD40, PI3, TCN2, CD14, EGFR, TFRC, RARRES1, PROC, CD300A, CSF1R, KITLG, ITIH3, SOD3, GNLY, APOF, SIGLEC7, NT5C, MSMB, APOD, NPPB, NAAA, KDR, HSPG2, LILRA5, CD274, S100A11, SFTPD, ICAM5, COCH, BOC, SCARF2, IL18R1, HBZ, CDH5, ADA, ANGPT1, CSF2RB, SERPINF2, VWF, TNFRSF10C, ESAM, DRAXIN, NELL1, VIT, CLPS, NFASC, SCGB3A2, GP6, WFIKKN2, BPIFA2, IGF2R, PVR, THBS4, KLK12, CCL8, FCRL3, NAGPA, SPARCL1, IGF1R, APOM, MSR1, MMP12, CD300C, ROR1, RTN4R, IL1RAP, S100A12, FLT3LG, FABP1, KYNU, DPP7, HSPB1, CD163, MFGE8, HYAL1, SCG3, CCL22, GZMA, GFRA1, SIGLEC1, B4GALT1, AGT, PDCD5, CRISP2, ART3, CA3, POSTN, SMPD1, GGH, TFF1, NTRK3, CCL23, IL5RA, FAM20A, NCAM2, TGFB1, PCBD1, TCN1, CD244, ANPEP, MLN, ADGRE2, SMPDL3A, LGALS4, MARCO, AGER, TNFSF10, HAVCR1, MME, KLK8, CST6, TIMP4, RBP7, ADA2, TFF3, CD38, CFI, DPT, SORT1, BST1, SELL, AMY2B, CD177, ADAM23, CD55, VSIR, GFRAL, ULBP2, ERBB3, PON3, CA6, SERPIND1, OXT, PCSK7, CSTB, FAS, LYVE1, ECM1, LAYN, CXCL6, IGDCC4, LILRB5, XCL1, SPINT1, SCARF1, RSPO1, SERPING1, NCAN, NPTX1, CCL4, PDGFA, ASPN, NMNAT1, PDCD1LG2, CTSV, CCL14, TNFRSF10A, TGM2, FN1, LGALS8, PAPPA, ARSB, CEACAM8, MMP10, CNTN1, PLAU, CREG1, CA13, SELP, CRTAC1, FAM171B, REG4, FUT8, CCL17, NID1, TNFSF12, ST3GAL1, MATN3, HMOX1, CTSZ, SIGLEC9, FGF5, MERTK, SPINK6, GHR, CBLN4, ACVRL1, SPON1, PAM, EDAR, LBP, CCL5, MAN1A2, IL12B, MST1, FRZB, FAM3D, CCL21, NOTCH1, EPHB4, RSPO3, LY9, FABP2, IL6, GDF15, MAN2B2, CRIPTO, CCL25, ICAM4, CNTN5, TNFSF13B, KLRK1, PRCP

Column: 41467_2025_61874_MOESM6_ESM.xlsx-Figure_2A-Label
Genes (504): IL17D, ADAM22, CCL26, SMOC2, CCN4, MFGE8, COL15A1, FGL1, MERTK, ABO, HYAL1, CD14, KLK7, IGDCC4, PECAM1, CST5, TIMP4, SIGLEC9, IL16, SERPINF2, ENDOU, DKK1, RET, DDR1, CHAD, RARRES1, CTSB, PDGFA, CCL8, SOD3, CDNF, ICAM2, FCGR2A, MARCO, CCL3, CSF1, TNFSF13B, OXT, SLAMF7, TFPI, KLKB1, GFRA2, CD300E, DSCAM, PROC, IL10RB, FETUB, CCL13, CCL17, WFIKKN1, CXCL11, NCR1, SELP, AGER, THBS2, ULBP2, KLK6, LEPR, TNFSF10, CHIT1, PLAU, CYTL1, PRTN3, VWF, CNTN2, GDF15, CX3CL1, KLK14, B2M, CTSS, C1S, KLK12, GDF2, CRISP2, BOC, NPPB, CCL23, BLMH, ITIH3, SFTPD, FLT1, CA13, CCL11, APOM, SCG3, CLMP, S100A11, CHRDL2, IDO1, PENK, PCBD1, C7, TNFRSF13B, CD209, APCS, ICAM1, FAS, SELPLG, CREG1, APOD, VCAM1, TNFRSF10A, MANSC4, RBP7, SCARA5, GZMB, SPINT1, MMP3, CCL4, CA3, NAAA, ASAH2, CA5A, REG1A, MEPE, IL17RA, PZP, SERPINE2, NTRK3, CTRB1, CD300LF, CRTAM, CD59, CD5L, CTSZ, CD177, BMP6, LGALS9, CD6, ANGPT1, DKK4, IL1R2, SAT2, FLT3LG, TMPRSS5, MDGA1, CA6, TNFSF11, S100A12, IDUA, TIE1, CD4, BCAM, GP1BA, CCL21, PDCD5, CNTNAP2, SORT1, MMP10, FCRL1, FAM171B, CCL14, ITGB2, FAM20A, NMNAT1, PDIA5, TNFRSF11B, TNFRSF10B, PCOLCE, TREML2, LGALS8, NFASC, CCL7, LRRN1, ENPP7, ASPN, DKK3, TNFRSF9, SCGB3A2, ESM1, EFEMP1, KYNU, HBEGF, RGMA, PLA2G7, LPL, ADGRE2, ICAM4, GPC1, FKBP1B, PON3, AHSG, CD33, CCL24, REG4, SFRP1, AGT, SCARB2, SERPINA1, PLA2G2A, PCSK7, IL36R, CPA4, APOH, ECM1, CXCL6, IL15RA, TNFRSF17, XCL1, ANGPTL1, GDNF, HJV, CTSV, PDCD1LG2, CTSL, SIAE, TFF3, MPO, WFDC1, ALDH3A1, CHI3L1, PRSS2, APOF, LILRA6, NID2, TNR, TCN1, SLAMF1, NAGK, MFAP4, NCAM2, NCAN, CST7, ADA, SMPD1, PLXNB2, RNASE1, CTSF, LIFR, IL5RA, ANPEP, TCN2, LRPAP1, PAPPA, DPT, SERPIND1, NID1, CRIPTO, HBZ, THBS4, PNLIPRP1, ALPI, BTD, CD244, TXNDC15, LTBR, VWC2, CBLIF, KDR, TIMP3, FGF21, CPB1, CXCL1, ACP5, IL12B, FCRL3, LAYN, PAM, HMOX1, ENG, C2, HS6ST1, C1R, EPCAM, ERBB3, SIRPA, FABP2, PTGR1, GFRAL, C1RL, PRSS27, SMPDL3A, CFB, LILRB1, CCL25, RNASE4, KLRK1, IL18R1, CBLN4, PVR, PI3, CPXM1, CDCP1, FCER2, TGFB1, GFRA3, NT5C, CD300A, FGF5, ADA2, TFRC, FABP1, GGH, CPA2, DRAXIN, F11, PDGFRB, CCL22, B4GALT1, EPHB4, CD163, EPHA1, HRG, TNFRSF6B, IL4R, CCL28, TNFRSF10C, CRTAC1, CCL19, CLPS, NRP2, CD274, CD200, CD300C, CTSC, IL7R, CCL18, IL10, MMP1, QDPR, CNDP1, GRN, SELE, EPO, PRCP, CXCL16, GFRA1, DSC2, LYVE1, PDGFB, LDLR, DNER, SCARF2, DPP7, SPON1, LBP, LTA, IFNAR1, IL33R, PSAPL1, RTN4R, PRELP, CSTB, HSPB1, FLRT2, CDH6, HAVCR1, CLEC10A, IL1R1, CEACAM8, SIRPB1, IL6R, SERPING1, ARSB, SIGLEC1, MATN3, MSR1, FGF19, ADAM23, NAGPA, CCL2, NOTCH1, AMY2B, SPINK6, MAN2B2, CD55, TNFRSF11A, SPINK2, IGF1R, SCARF1, PRSS22, EDAR, ENTPD5, GHR, ADM, CST3, PTX3, CST1, CFI, LAIR2, TFF1, MSMB, HSPG2, CXCL10, GLO1, FAM3D, TNFSF14, CLEC1B, CD109, CDH5, AXL, BPIFB1, CNTN5, IL18BP, NRCAM, SELL, MLN, EGFR, GNLY, CD200R1, FUT8, PPY, VSIG2, PGLYRP1, GP6, MME, DSG2, MIA, RSPO1, ACVRL1, CTSD, TEK, SPARCL1, ST3GAL1, RIDA, PCSK9, STX7, IL2RA, LPO, LY9, COCH, SIGLEC7, PGLYRP2, FCRL6, SOD2, RETN, KITLG, CSF2RB, HPGDS, TNXB, PRTG, LGALS3, PTN, ADIPOQ, GPC5, ACP6, CTSH, VEGFA, CNTN1, SERPINA12, THBD, FCRL2, FLT4, CCL15, FRZB, MAN1A2, IL6ST, LILRB5, CNTN4, FCN2, F7, CTRC, ENPP5, NELL1, TNFSF12, CD48, PDGFRA, IL1RN, CAPG, FABP6, CRHBP, ECI2, NCAM1, CXCL9, MMP7, ANG, IL6, MMP12, RGMB, THY1, TMEM132A, BPIFA2, GSTA1, LGALS4, OSCAR, RSPO3, DLK1, EPHB6, NPTX1, CXCL5, VIT, BST1, CD38, IGF2R, TGFBI, F3, CD40, MBL2, GZMA, IGFBP7, CAT, CD5, LGALS3BP, IL17RB, MET, CCL16, MST1, PEAR1, FCN1, OBP2B, SPON2, MMP8, TGM2, CPA1

Column: 41467_2025_61874_MOESM6_ESM.xlsx-Figure_2B-Protein
Genes (12): PDGFA, PDGFB, LIFR, ICAM2, SELP, CDH5, ANGPT1, SELE, VEGFA, VWF, THBS2, GDF2

Column: 41467_2025_61874_MOESM6_ESM.xlsx-Figure_2B-Label
Genes (11): LIFR, ICAM2, THBS2, SELE, PDGFB, GDF2, SELP, VWF, PDGFA, ANGPT1, CDH5

Column: 41467_2025_61874_MOESM6_ESM.xlsx-Figure_2C-Protein
Genes (493): ESM1, GDNF, B4GALT1, CRHBP, CD6, SERPINA12, DRAXIN, CHRDL2, CCL14, LPL, ACP6, APOL1, FKBP1B, CRISP2, TNFRSF11A, PCBD1, RBP7, RELT, IL33R, MET, IL18R1, IL6, FCRL6, SMOC2, TNFSF12, OSCAR, TIMP4, STX7, SMPDL3A, TFRC, EDAR, GP6, PTX3, S100A11, EPCAM, CREG1, CST5, MMP12, CCL16, SELP, TGFB1, CTSS, CCN4, CNDP1, IL4R, DNER, SERPINE2, GNLY, ANGPTL1, S100A12, ADIPOQ, LPO, PZP, SERPINA3, CD33, CLEC10A, LIFR, KLKB1, ANG, CFI, HSPG2, CCL19, THBD, SLAMF7, FRZB, PAPPA, FGF21, MMP10, TNFRSF6B, GP1BA, GSTA1, REG1A, CNTNAP2, PENK, TIMP3, NMNAT1, PAM, APOH, RSPO1, MATN3, CCL11, SIRPA, ADAM23, VWF, TIE1, CTSF, IGF2R, NAAA, PDGFRB, CD300LF, PRSS22, FUT8, TCN1, DLK1, CD244, SCARF2, PROC, CD300A, F11, APCS, ERBB3, NPPB, SAT2, HBEGF, CTSC, TNFSF14, PSAPL1, CPB1, CCL3, THBS4, VSIG2, DKK3, PRELP, CCL25, TFPI, IL2RA, SELPLG, CCL22, ICAM5, HRG, CNTN2, FAM20A, CD59, LRRN1, WFIKKN2, VIT, ACP5, FETUB, PDGFRA, POSTN, SOD2, AMY2B, CD38, IGFBP7, ABO, KLK14, CLMP, FLT1, RGMB, ROR1, LGALS9, CHIT1, LILRB2, C2, LAIR2, GFRAL, SERPING1, PDIA5, ALPI, LILRA5, SHBG, FAM3B, WFIKKN1, PCOLCE, CTSD, F10, VEGFA, ALDH3A1, RNASE4, FLT3LG, IL6ST, CAT, HJV, COCH, DKK1, NAGK, IL16, TNFRSF11B, TFF3, KLK7, TGFBI, NCAM1, CPXM1, CD177, GFRA2, PLXNB2, MFGE8, EPHB4, GPNMB, EPHA1, SERPINA1, GZMB, RSPO3, GFRA1, CCL2, GFRA3, CTSL, IL1R2, FAM3D, IL1RN, LBP, FGF19, SCGB3A2, BPIFB1, CRTAM, GPC5, SPINT1, THBS2, SIGLEC9, CRIPTO, CCL28, CCL8, RARRES1, SERPIND1, IGDCC4, CHI3L1, FCRL2, CD14, CTSB, BPIFA2, IDO1, CX3CL1, CD163, ENTPD5, SPON1, MAN1A2, CDCP1, ADAM22, TNFRSF10C, PVR, HBZ, CD300E, CHL1, PI3, SCARB2, GDF2, TNFRSF13B, FCN2, PRTN3, CFHR5, TNFSF13B, MMP7, MANSC4, CST1, CXCL16, IL5RA, ULBP2, ICAM1, IL7R, CXCL6, OXT, CBLIF, SIRPB1, SPINK2, C1S, HAVCR1, MSR1, FABP6, PLAU, LGALS4, ADA2, CD300C, SORT1, MBL2, CD200R1, IL17RA, CSF2RB, CD109, PLA2G7, PLA2G2A, IL15RA, FCGR2A, SIGLEC1, MMP3, ICAM2, ECI2, ART3, CD5L, ACVRL1, VCAM1, CLEC11A, FGL1, RET, KYNU, ASPN, AGER, FLRT2, SCARA5, ISLR2, CD40, CPA4, CD4, KLK6, MEPE, BLMH, EPHB6, GPC1, WFDC1, PTN, CLEC1B, CD48, DDR1, LGALS8, SMPD1, IL12B, RNASE1, BTD, MERTK, CST7, RIDA, F3, XCL1, IL1RAP, IDUA, SELE, PRCP, CCL21, FCN1, MIA, TNXB, RGMA, GRN, CCL23, VSIR, PRSS27, CCL24, PLG, CRTAC1, MARCO, C7, CXCL5, TNFSF11, TNFSF10, NFASC, ADA, ICAM4, HMOX1, VWC2, NTRK3, KITLG, NID2, CA6, TNFRSF10B, PEAR1, CST3, LTA, CCL15, MSMB, DPT, PECAM1, IL10, TNFRSF9, CXCL9, CA5A, C1R, CSTB, LILRB1, TFF1, IL6R, THY1, PDGFB, CXCL1, SMOC1, LGALS3, HSPB1, PGLYRP1, CYTL1, GLO1, PTGR1, IL18BP, ENPP7, SFTPD, LILRA6, IL36R, DKK4, CDH6, TGM2, PGLYRP2, KLK13, PCSK9, ANGPT1, NELL1, KLK12, CPA2, NCAM2, IL17D, SCARF1, MDGA1, HPGDS, CXCL11, FABP2, LRPAP1, ENPP5, ARSB, SERPINF1, IL17RB, C1RL, ECM1, LAYN, SPINK6, NPTX1, FCRL3, CSF1, FAS, ST3GAL1, MME, ASAH2, CEACAM8, CCL13, ITGB2, SPARCL1, NRP2, LEPR, PDCD1LG2, CTRB1, CBLN4, F7, CD5, IL10RB, PON3, ESAM, TREML2, GZMA, CTSH, MLN, BST1, NAGPA, FCRL1, SCG3, RETN, ANPEP, IL1R1, CD200, CAPG, CCL18, CCL17, BMP6, LTBR, DSG2, HS6ST1, PRSS2, MPO, TXNDC15, FLT4, SELL, CFB, TNFRSF10A, LDLR, RTN4R, CCL4, SLAMF1, CLPS, NRP1, CDH5, CNTN4, PCSK7, ADGRE2, FCER2, BOC, TNR, LILRB5, SERPINA4, MST1, PRTG, QDPR, ITIH3, CD274, GDF15, AXL, FAM171B, CNTN5, TMPRSS5, CNTN1, PDGFA, SIGLEC7, GGH, SPON2, COL15A1, MAN2B2, NRCAM, CXCL10, CD209, TCN2, CD55, CTRC, ADM, B2M, EFEMP1, OBP2B, MMP1, KDR, AGT, FABP1, AHSG, LGALS3BP, PPY, CTSZ, FGF5, MMP8, SFRP1, TEK, TMEM132A, PDCD5

Column: 41467_2025_61874_MOESM6_ESM.xlsx-Figure_2C-Lable
Genes (466): PECAM1, PZP, LRRN1, SIGLEC7, GFRAL, NRP2, EPHA1, NCAM2, CPA2, MANSC4, CBLIF, HJV, TIMP4, SPINK2, LGALS3BP, CFB, SCGB3A2, CD6, PTN, MPO, MSMB, CCL21, PAPPA, IL6ST, GDF15, PCBD1, IL18R1, DKK3, GSTA1, CD300LF, FAM20A, MAN1A2, ADAM23, SCARA5, PDGFRA, ABO, THBS4, BTD, ITGB2, CCL19, FABP1, LPL, CTSH, CTSZ, HAVCR1, PSAPL1, NAGPA, FLT3LG, ENPP5, SLAMF1, ADGRE2, CST5, MMP7, CST3, IL18BP, TNFRSF9, TNFRSF10B, FRZB, LILRB1, TCN1, ANGPT1, THY1, ADAM22, TFRC, TNFRSF11A, MFGE8, CNTN1, TNFRSF10A, SCARF2, IL17D, IL1R1, GFRA1, CXCL1, FETUB, C7, VIT, DKK4, PDGFRB, ASPN, CSTB, MERTK, C1RL, CCL2, LGALS8, CEACAM8, TXNDC15, FCN2, S100A11, CLEC1B, PLAU, IGDCC4, PVR, RSPO1, C1S, PEAR1, CNTNAP2, CCL28, ESM1, CD38, CD55, REG1A, SIRPB1, FCRL1, CD274, TNFRSF11B, PRELP, APOH, IL4R, ARSB, SMPD1, BLMH, OBP2B, CHIT1, SERPING1, VCAM1, CBLN4, ERBB3, CTSD, CDH5, PTGR1, AMY2B, GFRA2, IL2RA, THBS2, IDUA, FAM171B, RNASE1, FCGR2A, FAS, CCL8, MMP12, CXCL5, SELE, IL16, AGER, VWF, CTRB1, IGFBP7, TNR, TFF1, F3, CTSS, NRCAM, CCL14, HSPB1, MEPE, CAPG, CNTN2, CRTAM, CLMP, TFPI, CXCL16, TGM2, TIE1, HS6ST1, KLK12, ADM, EPHB6, MARCO, ADA2, CX3CL1, LAIR2, AHSG, FGL1, PLA2G7, TREML2, PROC, NPPB, SERPINA12, B4GALT1, ENPP7, MST1, EDAR, CD200, F7, CCL23, SCARF1, CD209, CYTL1, GPC1, MDGA1, GGH, B2M, RET, CCL3, CNTN5, BST1, CD300E, GPC5, PGLYRP2, PPY, CCL25, SFRP1, LEPR, SORT1, ACP5, BMP6, EFEMP1, MLN, OSCAR, PON3, PGLYRP1, IL12B, CD200R1, XCL1, GDNF, PRTG, CHRDL2, LBP, PCOLCE, KDR, EPHB4, CTRC, CDH6, FCRL3, FLT4, PLXNB2, GNLY, ALDH3A1, TNFRSF6B, AGT, PDGFA, ITIH3, PLA2G2A, GP6, SPON1, FCRL6, FCN1, TIMP3, MMP8, LDLR, KLKB1, MMP1, IL36R, MAN2B2, FAM3D, PRTN3, TNFSF13B, CPB1, PENK, MME, APCS, ICAM4, ADIPOQ, LGALS4, S100A12, CXCL10, ANPEP, LTBR, QDPR, HRG, CD244, SERPIND1, LPO, RARRES1, CCL15, TFF3, RIDA, CD48, F11, HSPG2, FABP2, NAAA, SFTPD, SPON2, ANG, TMPRSS5, SELL, PDGFB, GFRA3, CTSB, HBEGF, MMP10, IL1RN, TGFBI, CXCL9, LAYN, RGMB, CD300A, HPGDS, CPXM1, SELPLG, GP1BA, DSG2, CLPS, CNDP1, SIGLEC1, BPIFB1, CXCL11, ASAH2, CHI3L1, CD177, CA6, SIRPA, WFIKKN1, MET, SELP, CPA4, CAT, CCL13, COL15A1, CST7, CST1, ACVRL1, FLT1, CD59, SCG3, KITLG, NTRK3, MSR1, ECI2, KYNU, TNFRSF10C, IL7R, DDR1, CD300C, TNFSF12, PAM, SPINK6, CD33, FGF21, STX7, TNFSF14, CRIPTO, GRN, CD40, GZMA, NCAM1, TNFSF10, ECM1, DLK1, VSIG2, CRHBP, GZMB, CRTAC1, SOD2, CCL22, FLRT2, RNASE4, SCARB2, IL17RA, HBZ, CCN4, FABP6, CCL16, DNER, SPARCL1, CTSL, KLK7, IDO1, DRAXIN, IL1R2, CD5L, NFASC, LTA, VEGFA, PDCD1LG2, HMOX1, TNXB, COCH, TGFB1, PCSK7, FCRL2, FGF19, PRSS27, CA5A, LIFR, LILRA6, LGALS9, TEK, MIA, CCL4, CD5, IL33R, IL5RA, SMOC2, MATN3, CLEC10A, BPIFA2, CNTN4, SMPDL3A, LGALS3, NMNAT1, RSPO3, LRPAP1, CRISP2, IL6, SPINT1, ACP6, ST3GAL1, PDIA5, PDCD5, ICAM1, ADA, AXL, ALPI, GDF2, TNFSF11, CCL17, IL15RA, MBL2, CSF2RB, SIGLEC9, CD14, CCL11, ANGPTL1, RTN4R, DKK1, NID2, VWC2, CSF1, FCER2, CTSF, IGF2R, PI3, SLAMF7, RBP7, KLK6, THBD, CCL24, BOC, IL10RB, EPCAM, IL17RB, FUT8, CD163, ULBP2, C1R, CCL18, PCSK9, PRCP, CTSC, NELL1, CREG1, ICAM2, PRSS22, KLK14, SERPINA1, SAT2, NAGK, PTX3, RETN, CD4, RGMA, NPTX1, C2, TNFRSF13B, CFI, PRSS2, CD109, TMEM132A, DPT, WFDC1, CDCP1, LILRB5, SERPINE2, FGF5, OXT, CXCL6, TCN2, ENTPD5, FKBP1B, IL10, IL6R, GLO1, MMP3

Column: 41467_2025_61874_MOESM6_ESM.xlsx-Figure_2D-Protein
Genes (13): SELE, THBS2, GDF2, VEGFA, ANGPT1, CDH5, PDGFB, PDGFA, ICAM2, TEK, VWF, SELP, LIFR

Column: 41467_2025_61874_MOESM6_ESM.xlsx-Figure_2D-Label
Genes (12): ANGPT1, PDGFA, ICAM2, LIFR, CDH5, PDGFB, SELP, VWF, GDF2, TEK, THBS2, SELE

Column: 41467_2025_61874_MOESM6_ESM.xlsx-Figure_3-Protein
Genes (72): GDF2, ICAM5, SCARA5, SELP, DSG2, CBLIF, B4GALT1, CD209, TXNDC15, BCAM, VWF, SELE, ESAM, ICAM2, VSIG2, ICAM4, DKK1, EPCAM, OXT, MERTK, F11, FLT4, TIE1, SORT1, MAN1A2, KLKB1, ABO, NOTCH1, BMP6, GP6, FAM3D, RELT, FLT1, PROC, TFPI, ENG, AHSG, EFEMP1, THBD, CDH5, ICAM1, CTRC, GP1BA, KDR, IGF1R, EPHB4, CLEC1B, ISLR2, PEAR1, IL6ST, PDGFA, LGALS8, LIFR, FAM3B, ALPI, ULBP2, F3, IL18BP, LDLR, GFRAL, LGALS9, TEK, ITGB2, CCL25, LGALS4, ANGPT1, PECAM1, PDGFB, THBS2, VEGFA, MET, SIGLEC9

Column: 41467_2025_61874_MOESM6_ESM.xlsx-Figure_5-Protein_linear_list; 41467_2025_61874_MOESM6_ESM.xlsx-Supplementary_Figure_S10-Protein
Genes (64): FAM3B, TFPI, LGALS4, LGALS8, FLT1, F11, IL6ST, MAN1A2, ULBP2, DSG2, FLT4, LGALS9, LIFR, EPCAM, OXT, VEGFA, ALPI, ENG, IGF1R, RELT, NOTCH1, BMP6, EFEMP1, SCARA5, ICAM2, SELE, THBD, CDH5, ICAM5, ICAM4, VWF, GDF2, EPHB4, PECAM1, MERTK, ESAM, CD209, IL18BP, SIGLEC9, PEAR1, ICAM1, GP6, B4GALT1, PDGFA, THBS2, ITGB2, KLKB1, MET, ANGPT1, CLEC1B, KDR, F3, ABO, SORT1, ISLR2, BCAM, TIE1, AHSG, TXNDC15, PDGFB, GP1BA, SELP, FAM3D, CBLIF

Column: 41467_2025_61874_MOESM6_ESM.xlsx-Figure_5-Protein_nonlinear_list
Genes (43): DKK1, ICAM5, CD209, CBLIF, SELE, VSIG2, ALPI, PEAR1, F11, F3, PROC, ICAM2, FAM3B, GFRAL, MERTK, ISLR2, EFEMP1, FAM3D, LGALS9, ULBP2, CTRC, RELT, CDH5, FGF19, ICAM1, MAN1A2, LGALS4, PECAM1, THBD, LIFR, TIE1, VWF, EPHB4, ESAM, ABO, DSG2, LGALS8, KDR, CCL25, BPIFA2, TEK, CXCL10, OXT

Column: 41467_2025_61874_MOESM6_ESM.xlsx-Supplementary_Figure_S1-Protein
Genes (857): IL16, IGDCC4, IL1B, CA4, KCNIP4, BPIFB1, ERVV-1, KIF22, CD300LF, NRP1, CA13, VTA1, CCL27, FST, CD63, PTPN6, ANXA2, IFNGR2, TXNDC5, AKR1B1, FGF23, EDAR, IL36R, MFAP4, FGF5, CPB1, OSM, CSF3, F3, HAVCR2, CD38, TFF1, BMP4, THBS2, CEACAM8, IL22, FKBP7, PROK1, LILRB2, CXCL6, RGMA, CD5L, KLK6, GFRAL, RARRES2, SIRT2, MBL2, SNU13, CD300E, KLK8, WFIKKN2, VSIR, GDNF, TNFSF13B, LY9, ECE1, MDGA1, FGFR2, ABO, CD163, MIA, LRP1, VSIG2, OBP2B, ITIH1, GZMH, MPIG6B, KDR, STX6, CCL2, CDH15, LILRA5, CTSF, NCAM1, PARP1, LBP, C2, RAD23B, CDON, THY1, CCDC134, BTD, CDNF, CFD, CCL4, METAP1, FRZB, IL17RA, ADM, ALCAM, IL3, TNFRSF11B, SIGLEC7, SCARF1, CTSL, EPHA1, STC2, ICAM4, RBM19, RIDA, SULT1A1, STAU1, RTN4R, CSTB, SMPD1, TNFSF14, GFRA3, CLIC5, CXCL1, PPY, EPHB6, DDR1, IL21R, GZMB, HSPG2, NELL1, SATB1, PECAM1, MARCO, SHC1, NTRK3, FABP6, TMEM132A, ATP1B3, PTEN, CST7, LILRB5, PDGFRB, FBP1, SOD2, NAMPT, CREG1, TNFSF10, CRHBP, CNTN4, TMPRSS5, CD33, SCARA5, LTA, COL15A1, ATP1B2, CHCHD10, SIGLEC6, FGR, EZR, PDRG1, TNFRSF10A, ART3, TARBP2, TFRC, SERPINA4, FSTL1, MMP9, GPHA2, SLAMF6, TGFA, CDSN, SNAPIN, B2M, CASP8, PROC, MASP1, SWAP70, INSL3, FGL1, GAPDH, LGALS4, PLG, S100A4, EREG, MAN2B2, IL12RB1, EFEMP1, ACP5, C3, IL5RA, APOB, ARF6, CLEC4D, ASPN, BCAN, SCARB2, MAPK13, CTRL, SPINT3, C1S, SPON2, AGER, CCL17, KLK7, STX7, CD300C, PON3, CHRDL2, F7, SMC3, CD14, RARRES1, MRC1, CNDP1, FCRL3, BRSK2, MFGE8, TFF3, ESM1, MMP12, HYAL1, LILRB4, FETUB, CBLIF, PRDX6, TXNDC15, CFHR5, EGFR, CCL3, MXRA8, DPT, APOD, PRSS22, MAX, DOC2B, SERPINF1, LYN, TK1, DSCAM, ENG, DKK3, TAFA5, GHR, CEMIP2, TNNI3, TCN2, SCG3, COL18A1, ARG1, PON1, CYTL1, CLC, PLA2G2A, USP25, HAVCR1, TIMP3, GP6, PTH1R, PSAPL1, IGFBP6, GDF2, FLT1, GSTP1, LGMN, CAPG, REG1A, DSC2, CHIT1, SELPLG, IGSF8, ANXA1, CCL21, LPL, GRP, RPS10, MME, DPP7, CLMP, CTSC, CASP10, BCL2L1, THBD, SELE, PENK, HPGDS, CRTAC1, PTGR1, ADA2, TGFBI, TNFRSF1A, NRP2, VWF, FCRL1, PRDX1, EPHB4, C1QTNF5, ANGPT1, FHIT, NEO1, SCN4B, IL6, RSPO1, IL10, PAM, SOD3, PDGFB, DBNL, NAGK, FABP2, POMC, HSPB1, CST6, LILRA6, MYOM3, CNTN5, CPA1, ENPP7, PRTN3, SPINT1, APOM, REN, CRYGD, PARK7, GALNT10, ITGAL, CSF2RB, ULBP2, FABP1, GGH, CCL22, TNFRSF19, CTRC, TNFSF8, WFDC1, MAN1A2, CA3, FGF7, CCL15, MSMB, CBLN1, XCL1, CD274, TREML1, MATN3, CD3E, DNER, OSMR, CXCL9, AMY2B, RNASE1, FAM3D, VIT, MIF, ANGPTL4, ACVRL1, ICAM1, CDC42BPB, DLK1, GPI, SERPINF2, LRIG3, SERPINA12, LRRN1, IL1RAP, PRSS2, PCSK9, NPTX1, S100A12, PLXDC1, FUT8, APEX1, LAIR2, CD109, PRTG, CFC1, CXCL16, PKLR, CXCL12, MDH1, EHBP1, CST3, FAS, PDGFA, VWC2, NID1, IGFBP7, LPO, FCN2, NCAN, OXT, PTN, SLAMF7, BDNF, GP1BA, CD244, HGFAC, AHSG, CLEC10A, GP5, NRCAM, PNLIPRP1, AK2, GADD45GIP1, CLPS, CXCL11, ARHGAP45, PDCD5, IGDCC3, ITIH3, SIRPB1, MB, TGFB1, CNTN1, RBP7, SNCA, GOT1, BCAM, MLN, MYBPC1, CFI, CXCL8, SFTPD, CRTAM, LHB, PGD, TNFRSF9, IL34, DRAXIN, IGF1R, PPT1, BST1, CA6, PLXDC2, SPINK2, CCL18, IL33R, ASAH2, IL1R2, COL6A3, GPC5, DAPP1, TNFRSF13B, HBEGF, CCL19, TIMP2, TPPP2, IL18R1, BMP6, AGT, JAM2, CNTF, IL17D, SCGN, ECI2, BPIFA2, ADAMTS13, FCRL2, VEGFC, CD200R1, AIF1, HEPACAM2, PSME1, MERTK, FLT3LG, CTSZ, NT5C, RNASE4, ARSB, TNFRSF21, CTSB, KIAA1549L, DKK4, TNFRSF8, GFRA2, CIRBP, HS6ST1, CHP1, CCL11, HRG, PLAU, CA11, FGF21, GSTA1, PDCD1LG2, PTPN9, VEGFA, CCL26, SELL, MST1, CD59, POSTN, REG4, MEPE, NMNAT1, OSCAR, SAT2, ENDOU, FAM20A, SIGLEC9, NAGPA, TCN1, NCR1, HSP90B1, IL2RA, CD84, ADH1B, DKK1, IFNGR1, QDPR, INSR, CD209, CD5, DAPK2, TMPRSS11D, SMOC2, RPE, IL2, NGFR, F11, PEBP1, AGRP, ICAM5, HBQ1, AZU1, IL10RB, LMNB1, CXCL5, LTBR, CAT, IL1R1, TNFRSF1B, GNLY, MMP8, FGF19, SERPINE2, TNFRSF11A, LYVE1, PZP, ANG, FN1, GGA1, PLA2G7, NBL1, CCN4, SEMA3G, FKBP14, PCSK7, NPPB, DPEP2, RRM2B, ITGB5, ENTPD6, RIGI, ANGPTL1, TOR1AIP1, SPON1, SERPINA1, ERBB3, CCL14, IL12B, THSD1, PDCL2, SORT1, CCL7, IL18, VWA1, CRISP2, SIRPA, MMP7, CLEC11A, FASLG, SFRP1, BLMH, TNR, SCGB3A2, CX3CL1, IDUA, SUMF2, UROS, COL1A1, ARHGAP30, RELB, MPO, TNFSF12, THBS4, CCL20, SLAMF1, LILRB1, DNAJB14, CA9, DECR1, ALPI, HGF, ACP6, EFNA4, FCGR2A, SMAD1, PDIA5, SERPINE1, FAM171B, VCAM1, HBZ, ROR1, CRIPTO, ALDH3A1, ST3GAL1, CCL25, MAD1L1, HAO1, IL22RA1, CPM, SERPIND1, GLO1, CD27, RET, HJV, B4GALT1, WFIKKN1, TNFRSF17, RETN, SMOC1, AXL, LXN, C1QTNF9, SERPINC1, CNTN2, LAYN, CDH6, CTSS, MANSC1, ITGB2, PMVK, BOC, CA5A, ECM1, MMP3, PRELP, PVR, PRSS27, SRC, IL2RB, CPA2, APOF, IL15RA, C9, SAP18, TIMP4, PAPPA, KLKB1, MMP1, CST1, AMIGO1, SPINK6, CD3G, CBLN4, SPINK5, GPNMB, IGF2R, IL4R, LILRA4, PTX3, CCL28, CCL13, LGALS9, GZMA, IL17RB, IL6ST, PPBP, CCL24, CD40, IL18BP, GMFG, ADIPOQ, F10, IL7, PLAUR, CD55, ARHGAP1, AP1G2, APCS, MMP13, NCF2, ADAM22, TEK, IL13, CD48, KLRK1, THPO, CD6, SPOCK1, CDCP1, PPIE, CD79B, IL1RN, OLR1, ERP44, SERPINB1, CA1, CPXM1, ESAM, GFRA1, ENO1, NOTCH1, C1QTNF1, IDO1, S100A11, SPINT2, CPA4, TIGAR, KLK12, PI3, BRD1, C1R, HMOX1, GRN, EPCAM, MMP10, LEPR, KLK13, APOL1, RGMB, SBSN, ARFIP1, GDF15, CCL8, PIGR, MSR1, FTCD, HSD17B14, CHL1, LGALS3BP, NADK, PDGFRA, SPP1, ADA, STC1, GABARAPL1, EGF, PLXNB2, EPO, LIF, CXCL10, NCK2, TNFSF11, RSPO3, BAG3, ISLR2, C7, CTSD, S100A13, KLK14, CTSH, CFB, IL32, NID2, SERPING1, TNFRSF6B, EIF4EBP1, ROBO2, NCAM2, LRPAP1, CTF1, BID, CDH5, CALY, COLEC12, SMPDL3A, SIRT5, NDST1, FCRL6, STX3, FLRT2, DLL1, LGALS3, CFH, AMBP, SELP, TGM2, CST5, SPARC, ADAM23, ADGRE2, TREML2, ANPEP, DSG2, PEAR1, AFM, TIE1, LPCAT2, SERPINA3, CNTNAP2, MANSC4, CSF1, LGALS8, FCER2, GPC1, KITLG, MRPL58, CCL5, NAAA, FAM3B, LRTM2, STK4, PSPN, ING1, EDF1, NFASC, CD4, MET, GCG, MSTN, IL6R, CD36, C1RL, COCH, NRXN3, SCARF2, PGLYRP1, CHAD, IFNAR1, TACSTD2, F2R, PRCP, KYNU, PRSS8, KLK15, TNFRSF10C, PGLYRP2, TNXB, ICAM2, LIFR, NMT1, LDLR, TFPI, F2, PCBD1, APOH, CCL16, SIAE, APOA1, NME1, ENTPD5, IL7R, MILR1, IL18RAP, TNFRSF4, LRRC37A2, FLT4, RELT, CTSV, CCL23, SIGLEC1, CD200, CSF1R, LCN2, SPARCL1, FCN1, SHBG, DOCK9, CTRB1, CLEC1B, PCOLCE, CD177, CHGA, TNFRSF10B, CDH1, SEMA4C, CD300A, FKBP1B, ENPP5, CHI3L1

Column: 41467_2025_61874_MOESM6_ESM.xlsx-Supplementary_Figure_S9A-Protein
Genes (61): KLKB1, PDGFB, LGALS8, FLT4, CDH5, MERTK, THBS2, PDGFA, GDF2, OXT, GP1BA, ABO, ULBP2, ENG, ICAM1, BCAM, PECAM1, LIFR, FAM3D, EPCAM, SCARA5, CD209, IL6ST, B4GALT1, TFPI, TIE1, NOTCH1, ICAM2, MAN1A2, F11, ICAM4, MET, LGALS9, SORT1, F3, ALPI, SELE, EPHB4, ITGB2, THBD, LGALS4, SIGLEC9, DKK1, ANGPT1, FLT1, KDR, VEGFA, SELP, IGF1R, EFEMP1, PEAR1, DSG2, VCAM1, CBLIF, VWF, CLEC1B, AHSG, TXNDC15, BMP6, IL18BP, GP6

Column: 41467_2025_61874_MOESM6_ESM.xlsx-Supplementary_Figure_S9B-S9C-Protein
Genes (41): VSIG2, CCL25, TEK, LDLR, CBLIF, LGALS4, LIFR, PROC, MAN1A2, PECAM1, ALPI, LGALS9, F3, MERTK, PDGFA, LGALS8, SELE, FLT4, F11, TIE1, ICAM4, EPHB4, IL18BP, KDR, OXT, PEAR1, SELP, DKK1, VWF, TFPI, THBD, FAM3D, CTRC, ULBP2, CDH5, ICAM2, ICAM1, ABO, GFRAL, CD209, ANGPT1

Column: 41467_2025_61874_MOESM6_ESM.xlsx-Supplementary_Figure_S11-Protein
Genes (65): ICAM5, KDR, B4GALT1, EPHB4, SELE, SCARA5, IGF1R, TXNDC15, MAN1A2, ABO, GP6, GP1BA, PECAM1, RELT, GFRAL, MET, FLT1, IL18BP, VWF, ICAM1, ULBP2, ANGPT1, BCAM, FAM3D, FAM3B, F3, KLKB1, CD209, BMP6, ENG, DSG2, GDF2, SIGLEC9, CTRC, ITGB2, PDGFB, LGALS9, NOTCH1, ESAM, AHSG, PDGFA, THBS2, ALPI, MERTK, FLT4, CDH5, TIE1, EFEMP1, ICAM2, OXT, VEGFA, CBLIF, THBD, F11, SORT1, LIFR, IL6ST, LGALS4, ICAM4, CLEC1B, SELP, TFPI, EPCAM, LGALS8, ISLR2
